Gene lists read by software from the paper's tables and supplementary files (Rummagene). Names were converted to human gene symbols, whatever the organism studied; row order is not kept.

Genes (1066): ABCA2, ABLIM1, ABR, ACAP3, ACOT11, ACSL1, ACSL3, ACTR6, ADAM22, ADAM23, ADAMTS3, ADARB2, ADCY8, ADCY9, ADGRB3, ADGRL2, ADGRL3, ADGRV1, ADK, AGAP1, AHSA1, AIG1, AK5, AKAP11, AKAP12, AKAP19, AKAP6, AKAP9, AKT3, ALDOA, ALK, AMD1, ANAPC16, ANK2, ANKDD1A, ANKRD12, ANKRD24, ANKRD28, ANKRD30BL, ANKRD36C, ANKRD44, ANKUB1, ANO3, AOPEP, AP1S1, AP2B1, APBB1, APC2, APOD, APP, APPL2, AQP4, ARAP2, ARB2A, ARHGAP10, ARHGAP24, ARHGAP31, ARHGAP44, ARHGEF12, ARID5B, ARMC2, ARMC9, ARMH4, ASAH1, ASIC2, ASTN1, ASTN2, ASXL3, ATF4, ATG4B, ATL2, ATP10B, ATP13A4, ATP1A1, ATP2B4, ATP5F1A, ATP5F1B, ATP5MC2, ATP5MC3, ATP5MK, ATP5PF, ATP6V0A1, ATP6V0B, ATP6V1B2, ATP6V1D, ATP6V1E1, ATP6V1F, ATP8B1, ATXN1, ATXN10, AUTS2, B2M, B3GAT2, B3GLCT, B4GAT1, BABAM2, BACH2, BANF1, BBLN, BCAN, BCAP31, BCAS1, BCL6, BCLAF1, BEX1, BEX2, BEX4, BEX5, BICC1, BICRAL, BMAL1, BMAL2, BRINP2, BSG, C10orf90, C11orf58, C1QBP, C9orf72, CA10, CA11, CACNA2D1, CACNB2, CACYBP, CADM1, CALD1, CALM1, CALM3, CALR, CALY, CAMK1D, CAMK2A, CAMK2B, CAMK2D, CAMK4, CAMSAP2, CANX, CBX3, CBX5, CCDC102B, CCDC30, CCDC88A, CCNI, CCSAP, CCSER1, CCT2, CCT3, CCT5, CCT7, CCT8, CD163, CD44, CD59, CD63, CD81, CD82, CDC37, CDC42BPA, CDH10, CDH19, CDH2, CDH20, CDH8, CDHR3, CDIP1, CDKN1B, CELF2, CEMIP, CEND1, CENPC, CEP112, CERS6, CFL1, CGGBP1, CHCHD10, CHCHD2, CHGA, CHKA, CHORDC1, CHST11, CHSY1, CHSY3, CIAO2B, CISD1, CKB, CLDN11, CLIP1, CLIP3, CLTA, CLTB, CLU, CNST, CNTNAP2, CNTNAP3, COL21A1, COL24A1, COL25A1, COL26A1, COPA, COPE, COX5B, COX6B1, COX7A1, COXFA4, CPEB2, CPNE4, CPNE8, CPOX, CRBN, CREBL2, CRLF1, CRYAB, CRYL1, CSMD1, CSMD3, CSRNP3, CTNNA1, CTNNA2, CTNNB1, CTNND2, CTTN, CTTNBP2NL, CUL1, CUX1, CUX2, CWF19L2, CXXC4, CXXC5, CYBRD1, DAAM1, DAPK1, DBI, DCC, DCLK1, DCX, DDIT4, DDX17, DDX24, DDX5, DENND1A, DGKI, DIPK1A, DIPK2A, DKK3, DLG1, DLG2, DMD, DNAH11, DNAJA1, DNAJB1, DNAJB11, DNAJB6, DNAJC8, DNER, DNM3, DOCK10, DOCK3, DOK6, DPH6, DPP10, DPYD, DPYSL2, DSTN, DSTYK, DTNA, DTX3, DUSP16, DYNC1I2, DYNC2I1, DYNLL1, DYNLRB1, EEF1A1, EEF2, EFEMP1, EFR3B, EHBP1, EHMT1, EID1, EIF1, EIF1AX, EIF1B, EIF2AK2, EIF3E, EIF4G2, EIF5, EIF5A, ELAVL3, ELF2, ELOB, EML6, ENC1, EPB41L2, EPHA5, EPHB1, EPHX1, ERBIN, ERC2, ERI3, EXOC6, EXOC6B, EXT1, EXTL2, EYA2, F3, FAIM2, FAM107A, FAM135A, FAM13C, FAM168A, FAM171B, FAM217B, FAM222B, FAR2, FARS2, FAU, FBXL7, FBXO16, FBXO21, FBXW11, FGF14, FGFR1OP2, FGFR2, FKBP2, FKBP4, FKBP5, FKBP8, FLOT1, FLRT2, FMNL2, FNBP1, FNDC3B, FRMPD4, FSTL5, FTL, FTO, FUS, FXR1, FYRD1, G3BP1, GAB1, GABARAPL2, GABRA1, GABRA2, GABRB1, GABRG2, GALNT14, GAPDH, GBE1, GDAP1, GFAP, GFOD1, GIPC2, GJA1, GLCE, GLDN, GLI3, GMDS, GNA14, GNAL, GNAO1, GNAQ, GNG12, GOLGA8B, GOLIM4, GOT2, GPBP1, GPC1, GPHN, GPHRB, GPR158, GPR22, GPRASP3, GPRC5B, GPS2, GPX1, GPX4, GRIA2, GRIA4, GRID1, GRID2, GRIN1, GRIN2A, GRINA, GRM5, H2AZ2, H3-3B, H4C3, HACD3, HCFC1R1, HCN1, HDAC9, HECTD2, HECW2, HEPN1, HERC4, HERPUD1, HEXIM1, HIBCH, HIF3A, HIPK2, HIVEP3, HLA-A, HLA-C, HMGCLL1, HMGN3, HNRNPA2B1, HNRNPK, HNRNPLL, HNRNPR, HOPX, HP1BP3, HPCA, HSP90AA1, HSP90AB1, HSP90B1, HSPA12A, HSPA1A, HSPA1B, HSPA2, HSPA4, HSPA4L, HSPA5, HSPA8, HSPA9, HSPB1, HSPD1, HSPH1, HYCC2, ICA1L, ID2, IFRD1, IGSF10, IGSF11, IL17RB, IL1RAP, IL1RAPL1, IL1RAPL2, IMMP2L, INA, INPP5F, INVS, IRS2, ITFG1, ITGAV, ITGB8, ITPR2, JAM3, JAZF1, KALRN, KANSL1, KANSL1L, KAT2B, KBTBD12, KCNAB1, KCNAB2, KCNB2, KCNH3, KCNH8, KCNIP4, KCNMA1, KCNN2, KCNQ3, KCTD16, KHDRBS2, KIAA0513, KIAA0930, KIF13A, KIF21A, KIF26B, KIF3A, KIRREL3, KIZ, KLC1, KLHL4, KMT2E, KTN1, L3MBTL4, LARS1, LDB3, LDHB, LDLRAD3, LDLRAD4, LGI4, LGR4, LHFPL6, LIMCH1, LINGO2, LIPA, LMO3, LONRF2, LPP, LRFN5, LRP1B, LRP4, LRRC37A3, LRRC4C, LRRTM4, LSAMP, LUC7L, LYST, MAK, MAMDC2, MAN2A1, MAOB, MAP1A, MAP1LC3B, MAP1S, MAP2, MAP2K4, MAP7, MAPK10, MAPK6, MAPK8, MAPK8IP2, MAPT, MARK3, MAST4, MBD5, MBNL1, MBNL2, MBP, MCF2L2, MCMDC2, MDGA2, MFHAS1, MGAT4C, MGAT5, MGST1, MGST3, MIA3, MICAL2, MICALL2, MINDY2, MKLN1, MLF2, MLIP, MMD2, MMP16, MMP17, MORF4L1, MORF4L2, MOSMO, MPHOSPH8, MPPED2, MRAS, MSI2, MT2A, MT3, MTCH1, MTHFD2L, MXI1, MYLK, MYO1E, MYO9A, MYRIP, N4BP2L2, NACA, NALCN, NAP1L2, NARS1, NAV3, NBPF19, NCALD, NCDN, NCKAP5, NCOA2, NCOA7, NDRG2, NDRG4, NDUFA1, NDUFA12, NDUFA3, NDUFAF6, NDUFB1, NDUFB11, NDUFB9, NDUFS2, NEFL, NEFM, NELL1, NFAT5, NFE2L1, NFIA, NHSL1, NIPAL2, NLGN1, NLGN4X, NLRP1, NMT1, NNAT, NOL4, NOVA1, NPAS2, NPAS3, NRG1, NRG3, NRXN1, NRXN3, NSA2, NSF, NTRK2, NTRK3, NUCLEOLIN, NUDC, NUFIP2, NUP88, NWD2, OLFM2, OLFM3, OLIG1, OSBPL1A, P2RY14, PABPC1, PACRG, PAFAH1B2, PAK5, PALLD, PAN3, PARM1, PCBD1, PCBP1, PCDH11Y, PCDH8, PCDH9, PCED1B, PCP4, PCSK2, PDCD5, PDE4A, PDE4B, PDE4D, PDE5A, PDE8A, PDIA6, PDP1, PDS5A, PDS5B, PDXDC1, PDZRN3, PEAK1, PEBP1, PEG10, PEX5L, PGAM1, PGAP1, PHACTR1, PHACTR3, PHF11, PHF14, PHYHD1, PID1, PIGN, PIP4K2C, PIR, PKP4, PLCB1, PLD1, PLD3, PLEC, PLEKHA5, PLEKHA7, PLEKHH1, PLLP, PLP1, PLPP3, PLXNB1, PNMA1, POLR2F, POMP, PPA1, PPDPF, PPFIA2, PPIA, PPID, PPM1E, PPP1R12B, PPP2R2B, PPP2R2D, PPP4R2, PPP6R2, PRDM16, PRDM8, PRDX1, PRDX5, PRELID2, PREP, PREPL, PREX2, PRKG1, PRKN, PRMT2, PRP4K, PRPF8, PRRT1, PRRX1, PRUNE2, PRXL2A, PSAP, PSMA3, PSMA4, PSMC5, PSMD1, PSMD11, PTCHD1, PTGDS, PTGES3, PTGR1, PTH2R, PTMA, PTMS, PTN, PTPN13, PTPN14, PTPRD, PTPRG, PTPRJ, PTPRN2, PTPRR, PTPRS, PTPRT, PTPRZ1, PURA, QDPR, QKI, QTMAN, QTRT1, RAB11A, RAB11FIP3, RAB21, RAB3A, RAB40C, RAB6B, RABAC1, RABGAP1L, RACK1, RAD21, RALGAPA2, RAN, RAPGEF4, RAPH1, RASA2, RASD1, RASGEF1B, RBFOX1, RBIS, RBMX, RCN1, REPS1, RETREG2, RFTN1, RFX4, RGS16, RGS7, RHOBTB3, RHPN1, RIMS1, RIN2, RIT2, RNF150, RNF182, RNF213, RNF220, RNPC3, ROBO1, ROBO3, RPL10, RPL11, RPL13A, RPL15, RPL18, RPL19, RPL23A, RPL27A, RPL28, RPL29, RPL30, RPL31, RPL32, RPL34, RPL35A, RPL36, RPL37A, RPL38, RPL4, RPL41, RPL5, RPL7A, RPL8, RPLP0, RPLP1, RPLP2, RPS11, RPS15, RPS16, RPS19, RPS23, RPS24, RPS25, RPS27A, RPS27L, RPS28, RPS29, RPS3, RPS6, RPS6KA2, RPS8, RPS9, RPSA, RSBN1L, RXFP1, SAMD12, SAP18, SARS1, SAT1, SBDS, SCAF11, SCAF4, SCAMP5, SCAPER, SCD5, SCG2, SCG3, SCMH1, SCN1A, SCN2A, SCRG1, SEC62, SELENOM, SELENOP, SEM1, SEMA3E, SEMA5B, SEMA6A, SENP6, SEPTIN11, SEPTIN7, SERF2, SERINC3, SERPINE2, SET, SETBP1, SEZ6L2, SF1, SFMBT2, SGCD, SGCZ, SGIP1, SGMS1, SH3BGRL3, SH3D19, SH3GL3, SHANK2, SHC3, SIK3, SIPA1L1, SKIC3, SKP1, SLC14A1, SLC15A2, SLC1A3, SLC22A10, SLC22A17, SLC25A3, SLC25A37, SLC25A4, SLC25A5, SLC25A6, SLC2A13, SLC2A3, SLC35D4, SLC35F1, SLC35F3, SLC38A1, SLC38A2, SLC3A2, SLC44A5, SLC4A4, SLC6A1, SLC6A11, SLC7A11, SLC7A14, SLC9A9, SLIRP, SLIT2, SMAD1, SMARCA2, SMC5, SMURF2, SNAP23, SNCB, SNU13, SOD1, SON, SORBS1, SORBS2, SORCS2, SORCS3, SORT1, SOS1, SOX5, SPARCL1, SPART, SPDYE2, SPOCK1, SPP1, SPRED1, SPRED2, SQSTM1, SRCIN1, SRGAP2, SRI, SRP14, SRSF7, SSB, SSH2, SSX2IP, ST13, ST3GAL5, ST6GAL1, ST6GAL2, ST6GALNAC5, ST8SIA1, STARD4, STARD7, STEAP1B, STIP1, STK25, STK33, STMN2, STMN4, STOM, STX1A, STX1B, SULT4A1, SUMF1, SUN2, SUPT16H, SV2B, SV2C, SVIP, SWAP70, SYN1, SYN3, SYNDIG1, SYNJ2, TAFA1, TAGLN3, TANK, TAOK3, TARBP1, TASP1, TAX1BP1, TBCB, TCAF1, TCEAL2, TCEAL3, TCEAL4, TCEAL8, TCEAL9, TCF4, TCP1, TDO2, TENM2, TENT4B, TFDP2, TFRC, THRB, TMA7, TMEFF2, TMEM108, TMEM132C, TMEM132D, TMEM151A, TMEM165, TMEM178A, TMEM178B, TMEM179, TMEM233, TMEM59, TMTC1, TMTC2, TNC, TNR, TNRC18, TOX, TPD52L1, TPI1, TPT1, TRAPPC9, TRIM9, TRIO, TRMT112, TRPC1, TRPC6, TRPM3, TSC22D2, TSC22D3, TSHZ2, TSHZ3, TSPYL2, TSPYL4, TSR2, TTLL11, TUBA4A, TUBB4B, TUT4, TYRO3, UBA1, UBA52, UBB, UBC, UBE2B, UBE2D3, UBE2E2, UBL3, UBR2, UCHL1, UGP2, UNC13A, UNC5C, UNC5D, UQCR10, UQCRB, UQCRC2, UQCRH, UQCRHL, USP11, USP24, USP39, USP53, VCAN, VCP, VEGFA, WASF3, WBP2, WDR19, WDR82, WIF1, WNK1, WNK2, WSB1, XKR4, XPO1, YPEL3, YWHAB, YWHAE, YY1, ZBTB38, ZC3H13, ZDHHC21, ZEB1, ZFHX3, ZFHX4, ZFPM2, ZNF148, ZNF24, ZNF248, ZNF292, ZNF365, ZNF483, ZNF518A, ZNF638, ZNF83, ZNF91, ZNRF3, ZSWIM6, ZYG11B
Column: EMS83370-supplement-2.xlsx-Supplementary_Table_5-gene_ID
Caption: 17 individuals and 9/16 samples screened from control individuals were further procesed (Fig. 1a; **Supplementary Table 1**)

Genes (1069): ABCA2, ABLIM1, ABR, ACAP3, ACOT11, ACSL1, ACSL3, ACTR6, ADAM22, ADAM23, ADAMTS3, ADARB2, ADCY8, ADCY9, ADGRB3, ADGRL2, ADGRL3, ADGRV1, ADK, AGAP1, AHSA1, AIG1, AK5, AKAP11, AKAP12, AKAP19, AKAP6, AKAP9, AKT3, ALDOA, ALK, AMD1, ANAPC16, ANK2, ANKDD1A, ANKRD12, ANKRD24, ANKRD28, ANKRD30BL, ANKRD36C, ANKRD44, ANKUB1, ANO3, AOPEP, AP1S1, AP2B1, APBB1, APC2, APOD, APP, APPL2, AQP4, ARAP2, ARB2A, ARHGAP10, ARHGAP24, ARHGAP31, ARHGAP44, ARHGEF12, ARID5B, ARMC2, ARMC9, ARMH4, ASAH1, ASIC2, ASTN1, ASTN2, ASXL3, ATF4, ATG4B, ATL2, ATP10B, ATP13A4, ATP1A1, ATP2B4, ATP5F1A, ATP5F1B, ATP5MC2, ATP5MC3, ATP5MK, ATP5PF, ATP6V0A1, ATP6V0B, ATP6V1B2, ATP6V1D, ATP6V1E1, ATP6V1F, ATP8B1, ATXN1, ATXN10, AUTS2, B2M, B3GAT2, B3GLCT, B4GAT1, BABAM2, BACH2, BANF1, BBLN, BCAN, BCAP31, BCAS1, BCL6, BCLAF1, BEX1, BEX2, BEX4, BEX5, BICC1, BICRAL, BMAL1, BMAL2, BRINP2, BSG, BTBD8, C10orf90, C11orf58, C1QBP, C9orf72, CA10, CA11, CACNA2D1, CACNB2, CACYBP, CADM1, CALD1, CALM1, CALM3, CALR, CALY, CAMK1D, CAMK2A, CAMK2B, CAMK2D, CAMK4, CAMSAP2, CANX, CBX3, CBX5, CCDC102B, CCDC30, CCDC88A, CCNI, CCSAP, CCSER1, CCT2, CCT3, CCT5, CCT7, CCT8, CD163, CD44, CD59, CD63, CD81, CD82, CDC37, CDC42BPA, CDH10, CDH19, CDH2, CDH20, CDH8, CDHR3, CDIP1, CDKN1B, CELF2, CEMIP, CEND1, CENPC, CEP112, CERS6, CFL1, CGGBP1, CHCHD10, CHCHD2, CHGA, CHKA, CHORDC1, CHST11, CHSY1, CHSY3, CIAO2B, CISD1, CKB, CLDN11, CLIP1, CLIP3, CLTA, CLTB, CLU, CNST, CNTNAP2, CNTNAP3, COL21A1, COL24A1, COL25A1, COL26A1, COPA, COPE, COX5B, COX6B1, COX7A1, COXFA4, CPEB2, CPNE4, CPNE8, CPOX, CRBN, CREBL2, CRLF1, CRYAB, CRYL1, CSMD1, CSMD3, CSRNP3, CTNNA1, CTNNA2, CTNNB1, CTNND2, CTTN, CTTNBP2NL, CUL1, CUX1, CUX2, CWF19L2, CXXC4, CXXC5, CYBRD1, DAAM1, DAPK1, DBI, DCC, DCLK1, DCX, DDIT4, DDX17, DDX24, DDX5, DENND1A, DGKI, DIPK1A, DIPK2A, DKK3, DLG1, DLG2, DLGAP2, DMD, DNAH11, DNAJA1, DNAJB1, DNAJB11, DNAJB6, DNAJC8, DNER, DNM3, DOCK10, DOCK3, DOK6, DPH6, DPP10, DPYD, DPYSL2, DSTN, DSTYK, DTNA, DTX3, DUSP16, DYNC1I2, DYNC2I1, DYNLL1, DYNLRB1, EEF1A1, EEF2, EFEMP1, EFR3B, EHBP1, EHMT1, EID1, EIF1, EIF1AX, EIF1B, EIF2AK2, EIF3E, EIF4G2, EIF5, EIF5A, ELAVL3, ELF2, ELOB, EML6, ENC1, EPB41L2, EPHA5, EPHB1, EPHX1, ERBIN, ERC2, ERI3, EXOC6, EXOC6B, EXT1, EXTL2, EYA2, F3, FAIM2, FAM107A, FAM135A, FAM13C, FAM168A, FAM171B, FAM217B, FAM222B, FAR2, FARS2, FAU, FBXL7, FBXO16, FBXO21, FBXW11, FGF14, FGFR1OP2, FGFR2, FKBP2, FKBP4, FKBP5, FKBP8, FLOT1, FLRT2, FMNL2, FNBP1, FNDC3B, FRMPD4, FSTL5, FTL, FTO, FUS, FXR1, FYRD1, G3BP1, GAB1, GABARAPL2, GABRA1, GABRA2, GABRB1, GABRG2, GALNT14, GAPDH, GBE1, GDAP1, GFAP, GFOD1, GIPC2, GJA1, GLCE, GLDN, GLI3, GMDS, GNA14, GNAL, GNAO1, GNAQ, GNG12, GOLGA8B, GOLIM4, GOT2, GPBP1, GPC1, GPHN, GPHRB, GPR158, GPR22, GPR75-ASB3, GPRASP3, GPRC5B, GPS2, GPX1, GPX4, GRIA2, GRIA4, GRID1, GRID2, GRIN1, GRIN2A, GRINA, GRM5, H2AZ2, H3-3B, H4C3, HACD3, HCFC1R1, HCN1, HDAC9, HECTD2, HECW2, HEPN1, HERC4, HERPUD1, HEXIM1, HIBCH, HIF3A, HIPK2, HIVEP3, HLA-A, HLA-C, HMGCLL1, HMGN3, HNRNPA2B1, HNRNPK, HNRNPLL, HNRNPR, HOPX, HP1BP3, HPCA, HSP90AA1, HSP90AB1, HSP90B1, HSPA12A, HSPA1A, HSPA1B, HSPA2, HSPA4, HSPA4L, HSPA5, HSPA8, HSPA9, HSPB1, HSPD1, HSPH1, HYCC2, ICA1L, ID2, IFRD1, IGSF10, IGSF11, IL17RB, IL1RAP, IL1RAPL1, IL1RAPL2, IMMP2L, INA, INPP5F, INVS, IRS2, ITFG1, ITGAV, ITGB8, ITPR2, JAM3, JAZF1, KALRN, KANSL1, KANSL1L, KAT2B, KBTBD12, KCNAB1, KCNAB2, KCNB2, KCNH3, KCNH8, KCNIP4, KCNMA1, KCNN2, KCNQ3, KCTD16, KHDRBS2, KIAA0513, KIAA0930, KIF13A, KIF21A, KIF26B, KIF3A, KIRREL3, KIZ, KLC1, KLHL4, KMT2E, KTN1, L3MBTL4, LARS1, LDB3, LDHB, LDLRAD3, LDLRAD4, LGI4, LGR4, LHFPL6, LIMCH1, LINGO2, LIPA, LMO3, LONRF2, LPP, LRFN5, LRP1B, LRP4, LRRC37A3, LRRC4C, LRRTM4, LSAMP, LUC7L, LYST, MAK, MAMDC2, MAN2A1, MAOB, MAP1A, MAP1LC3B, MAP1S, MAP2, MAP2K4, MAP7, MAPK10, MAPK6, MAPK8, MAPK8IP2, MAPT, MARK3, MAST4, MBD5, MBNL1, MBNL2, MBP, MCF2L2, MCMDC2, MDGA2, MFHAS1, MGAT4C, MGAT5, MGST1, MGST3, MIA3, MICAL2, MICALL2, MINDY2, MKLN1, MLF2, MLIP, MMD2, MMP16, MMP17, MORF4L1, MORF4L2, MOSMO, MPHOSPH8, MPPED2, MRAS, MSI2, MT2A, MT3, MTCH1, MTHFD2L, MXI1, MYLK, MYO1E, MYO9A, MYRIP, N4BP2L2, NACA, NALCN, NAP1L2, NARS1, NAV3, NBPF19, NCALD, NCDN, NCKAP5, NCOA2, NCOA7, NDRG2, NDRG4, NDUFA1, NDUFA12, NDUFA3, NDUFAF6, NDUFB1, NDUFB11, NDUFB9, NDUFS2, NEFL, NEFM, NELL1, NFAT5, NFE2L1, NFIA, NHSL1, NIPAL2, NLGN1, NLGN4X, NLRP1, NMT1, NNAT, NOL4, NOVA1, NPAS2, NPAS3, NRG1, NRG3, NRXN1, NRXN3, NSA2, NSF, NTRK2, NTRK3, NUCLEOLIN, NUDC, NUFIP2, NUP88, NWD2, OLFM2, OLFM3, OLIG1, OSBPL1A, P2RY14, PABPC1, PACRG, PAFAH1B2, PAK5, PALLD, PAN3, PARM1, PCBD1, PCBP1, PCDH11Y, PCDH8, PCDH9, PCED1B, PCP4, PCSK2, PDCD5, PDE4A, PDE4B, PDE4D, PDE5A, PDE8A, PDIA6, PDP1, PDS5A, PDS5B, PDXDC1, PDZRN3, PEAK1, PEBP1, PEG10, PEX5L, PGAM1, PGAP1, PHACTR1, PHACTR3, PHF11, PHF14, PHYHD1, PID1, PIGN, PIP4K2C, PIR, PKP4, PLCB1, PLD1, PLD3, PLEC, PLEKHA5, PLEKHA7, PLEKHH1, PLLP, PLP1, PLPP3, PLXNB1, PNMA1, POLR2F, POMP, PPA1, PPDPF, PPFIA2, PPIA, PPID, PPM1E, PPP1R12B, PPP2R2B, PPP2R2D, PPP4R2, PPP6R2, PRDM16, PRDM8, PRDX1, PRDX5, PRELID2, PREP, PREPL, PREX2, PRKG1, PRKN, PRMT2, PRP4K, PRPF8, PRRT1, PRRX1, PRUNE2, PRXL2A, PSAP, PSMA3, PSMA4, PSMC5, PSMD1, PSMD11, PTCHD1, PTGDS, PTGES3, PTGR1, PTH2R, PTMA, PTMS, PTN, PTPN13, PTPN14, PTPRD, PTPRG, PTPRJ, PTPRN2, PTPRR, PTPRS, PTPRT, PTPRZ1, PURA, QDPR, QKI, QTMAN, QTRT1, RAB11A, RAB11FIP3, RAB21, RAB3A, RAB40C, RAB6B, RABAC1, RABGAP1L, RACK1, RAD21, RALGAPA2, RAN, RAPGEF4, RAPH1, RASA2, RASD1, RASGEF1B, RBFOX1, RBIS, RBMX, RCN1, REPS1, RETREG2, RFTN1, RFX4, RGS16, RGS7, RHOBTB3, RHPN1, RIMS1, RIN2, RIT2, RNF150, RNF182, RNF213, RNF220, RNPC3, ROBO1, ROBO3, RPL10, RPL11, RPL13A, RPL15, RPL18, RPL19, RPL23A, RPL27A, RPL28, RPL29, RPL30, RPL31, RPL32, RPL34, RPL35A, RPL36, RPL37A, RPL38, RPL4, RPL41, RPL5, RPL7A, RPL8, RPLP0, RPLP1, RPLP2, RPS11, RPS15, RPS16, RPS19, RPS23, RPS24, RPS25, RPS27A, RPS27L, RPS28, RPS29, RPS3, RPS6, RPS6KA2, RPS8, RPS9, RPSA, RSBN1L, RXFP1, SAMD12, SAP18, SAT1, SBDS, SCAF11, SCAF4, SCAMP5, SCAPER, SCD5, SCG2, SCG3, SCMH1, SCN1A, SCN2A, SCRG1, SEC62, SELENOM, SELENOP, SEMA3E, SEMA5B, SEMA6A, SENP6, SEPTIN11, SEPTIN7, SERF2, SERINC3, SERPINE2, SET, SETBP1, SEZ6L2, SF1, SFMBT2, SGCD, SGCZ, SGIP1, SGMS1, SH3BGRL3, SH3D19, SH3GL3, SHANK2, SHC3, SIK3, SIPA1L1, SKIC3, SKP1, SLC14A1, SLC15A2, SLC1A3, SLC22A10, SLC22A17, SLC25A3, SLC25A37, SLC25A4, SLC25A5, SLC25A6, SLC2A13, SLC2A3, SLC35D4, SLC35F1, SLC35F3, SLC38A1, SLC38A2, SLC3A2, SLC44A5, SLC4A4, SLC6A1, SLC6A11, SLC7A11, SLC7A14, SLC9A9, SLIRP, SLIT2, SMAD1, SMARCA2, SMC5, SMURF2, SNAP23, SNCB, SNU13, SOD1, SOD2, SON, SORBS1, SORBS2, SORCS2, SORCS3, SORT1, SOS1, SOX5, SPARCL1, SPART, SPDYE2, SPOCK1, SPP1, SPRED1, SPRED2, SQSTM1, SRCIN1, SRGAP2, SRI, SRP14, SRSF7, SSB, SSH2, SSX2IP, ST13, ST3GAL5, ST6GAL1, ST6GAL2, ST6GALNAC5, ST8SIA1, STARD4, STARD7, STEAP1B, STIP1, STK25, STK33, STMN2, STMN4, STOM, STX1A, STX1B, SULT4A1, SUMF1, SUN2, SUPT16H, SV2B, SV2C, SVIP, SWAP70, SYN1, SYN3, SYNDIG1, SYNJ2, TAFA1, TAGLN3, TANK, TAOK3, TARBP1, TASP1, TAX1BP1, TBCB, TCAF1, TCEAL2, TCEAL3, TCEAL4, TCEAL6, TCEAL8, TCEAL9, TCF4, TCP1, TDO2, TENM2, TENT4B, TFDP2, TFRC, THRB, TMA7, TMEFF2, TMEM108, TMEM132C, TMEM132D, TMEM151A, TMEM165, TMEM178A, TMEM178B, TMEM179, TMEM233, TMEM59, TMTC1, TMTC2, TNC, TNR, TNRC18, TOX, TPD52L1, TPI1, TPT1, TRAPPC9, TRIM9, TRIO, TRMT112, TRPC1, TRPC6, TRPM3, TSC22D2, TSC22D3, TSHZ2, TSHZ3, TSPYL2, TSPYL4, TSR2, TTLL11, TUBA4A, TUBB4B, TUT4, TYRO3, UBA1, UBA52, UBB, UBC, UBE2B, UBE2D3, UBE2E2, UBL3, UBR2, UCHL1, UGP2, UNC13A, UNC5C, UNC5D, UQCR10, UQCRB, UQCRC2, UQCRH, UQCRHL, USP11, USP24, USP39, USP53, VCAN, VCP, VEGFA, WASF3, WBP2, WDR19, WDR82, WIF1, WNK1, WNK2, WSB1, XKR4, XPO1, YPEL3, YWHAB, YWHAE, YY1, ZBTB38, ZC3H13, ZDHHC21, ZEB1, ZFHX3, ZFHX4, ZFPM2, ZNF148, ZNF24, ZNF248, ZNF292, ZNF365, ZNF483, ZNF518A, ZNF638, ZNF83, ZNF91, ZNRF3, ZSWIM6, ZYG11B
Column: EMS83370-supplement-2.xlsx-Supplementary_Table_5-gene_name
Caption: 17 individuals and 9/16 samples screened from control individuals were further procesed (Fig. 1a; **Supplementary Table 1**)

Genes (26): APOE, ATG7, B2M, BMP2K, BNC2, CD74, CPM, CTSB, DPYD, ETV6, FMN1, FNDC3B, FRMD4B, GAB2, HCK, HLA-DRA, HLA-DRB1, LYN, MAML2, PIK3R5, PSAP, RBM47, SLC1A3, SPP1, TBC1D22A, ZFP36L1
Column: EMS83370-supplement-2.xlsx-Supplementary_Table_7-Microglia_cluster_genes_a
Caption: 17 individuals and 9/16 samples screened from control individuals were further procesed (Fig. 1a; **Supplementary Table 1**)

Genes (20): C1QA, C1QB, C1QC, CD14, FTL, GPX1, LAPTM5, RPL13, RPL37A, RPL41, RPLP1, RPLP2, RPS19, RPS20, RPS24, RPS27A, TMSB10, TMSB4X, TPT1, TYROBP
Column: EMS83370-supplement-2.xlsx-Supplementary_Table_7-Microglia_cluster_genes_b
Caption: 17 individuals and 9/16 samples screened from control individuals were further procesed (Fig. 1a; **Supplementary Table 1**)

Genes (20): ACSL1, CHN2, CPVL, ELL2, EPB41L3, FAM13A, MSR1, PDE3B, PRKAG2, RAPGEF1, RNF149, RPS6KA3, RUNX2, SAT1, SLC25A37, SRGN, STX7, TFEC, USP15, ZFAND3
Column: EMS83370-supplement-2.xlsx-Supplementary_Table_7-Microglia_cluster_genes_c
Caption: 17 individuals and 9/16 samples screened from control individuals were further procesed (Fig. 1a; **Supplementary Table 1**)

Genes (134): ABCC4, ABR, ADAM28, AKAP13, ALOX5, ALPK1, ANKRD44, ANKS1A, AOAH, ARHGAP15, ARHGAP22, ARHGAP24, ARHGAP25, ARHGAP26, ATM, ATP8B4, BACH1, BHLHE41, BLNK, C3, CAB39, CAPZB, CELF2, CHST11, CMIP, CPED1, CSF1R, CSF2RA, CSGALNACT1, CTSC, CYFIP1, CYRIB, DDX5, DENND3, DIAPH2, DISC1, DOCK11, DOCK2, DOCK8, ELMO1, EML4, ENTPD1, FAM149A, FCHSD2, FGD4, FKBP5, FLI1, FOXN3, FOXP2, GNAQ, GNB4, HDAC9, HIVEP3, HS3ST4, IFI16, IKZF1, IL18, ITPR2, JAZF1, KCNK13, KCNMA1, LDLRAD4, LPAR6, LPCAT2, LPP, LY86, MAN1A1, MANBA, MBNL1, MED13L, MEF2C, MERTK, MGAT4A, MKNK1, MYO1F, NAV3, NCK2, NFATC2, NHSL1, NIBAN1, NUMB, OXR1, P2RY12, PABPC1, PAG1, PALD1, PARP8, PCNX2, PELI1, PIAS1, PICALM, PLCL2, PTPRE, PTPRJ, RAP1A, RASGEF1C, RB1, RCSD1, RHBDF2, RIN3, RUNX1, SAMSN1, SDCCAG8, SDK1, SH3KBP1, SH3RF3, SIPA1L2, SKAP2, SLC2A5, SLC4A7, SLC8A1, SLC9A9, SLCO2B1, SMAP2, SP100, SPIDR, SPRED1, SPTLC2, SRGAP2, SRGAP2B, SRGAP2C, SSH2, ST6GALNAC3, ST8SIA4, SUSD6, SYK, SYNDIG1, TAB2, TBXAS1, TGFBR1, TGFBR2, UBE2E2, USP53, ZFHX3
Column: EMS83370-supplement-2.xlsx-Supplementary_Table_7-Microglia_cluster_genes_d
Caption: 17 individuals and 9/16 samples screened from control individuals were further procesed (Fig. 1a; **Supplementary Table 1**)

Genes (40): A2M, AFF1, APBB1IP, ARHGAP6, ARL15, CD53, DOCK4, EPB41L2, FRMD4A, FYB1, GRB2, IFNGR1, INPP5D, KCNQ3, LHFPL2, LIMS1, LRCH1, LRMDA, LRRK1, MAML3, MAP3K5, MEF2A, MIS18BP1, MS4A6A, MTHFD1L, NPL, PIK3AP1, PLXDC2, PTPN2, PTPRC, RASAL2, SFMBT2, SH3BGRL, SLC26A3, SOCS6, SORL1, SRGAP1, ST6GAL1, TMEM163, WDFY4
Column: EMS83370-supplement-2.xlsx-Supplementary_Table_7-Microglia_cluster_genes_e
Caption: 17 individuals and 9/16 samples screened from control individuals were further procesed (Fig. 1a; **Supplementary Table 1**)

Genes (21): CLDN11, CTNNA3, DOCK10, ERBIN, FRYL, MAN2A1, MBP, NCKAP5, PDE4B, PIP4K2A, PLD1, PLP1, QKI, RNF220, SHTN1, SLC44A1, ST18, TCF12, TMEM144, TMTC2, ZEB2
Column: EMS83370-supplement-2.xlsx-Supplementary_Table_7-Microglia_cluster_genes_f
Caption: 17 individuals and 9/16 samples screened from control individuals were further procesed (Fig. 1a; **Supplementary Table 1**)

Paper: PMC6731122 (part 2 of 2)
